Paper: PMC4536984
Source: Rummagene, which extracts columns of genes from supplementary tables. Genes are given as human symbols even where the study used another organism, and not in the table's order.

Column: oncotarget-06-12837.nxml--Epigenetic_target_s
Caption: Hematologic cancer-related functionally validated targets of miR-**2**  Functionally validated miR-29 targets in hematologic neoplasiasMCL-1CDK6CXXC6TCL-1SP1DNMT3A/BAKT2CCND2ABL1RNASE-LPSME4MMP2c-FOSCCNT2IGF1R
Genes (8): SUZ12, NSD2, DNMT1, HDAC2, DNMT3A, EZH2, HDAC1, HDAC4

Column: oncotarget-06-12837.nxml--Target
Genes (10): SP1, CCND2, CDK6, MMP2, TET1, AKT2, CCNT2, IGF1R, PSME4, ABL1
